Paper: PMC8626727
Gene lists read by software from the paper's tables and supplementary files (Rummagene). Names were converted to human gene symbols, whatever the organism studied; row order is not kept.

Column: 12985_2021_Article_1701.nxml--Genes
Caption: a LightCycler® real-time PCR system (Roche) following the manufacturer's instructions. PCR Primer sets for ICAM-**1**  Primer sequences used real-time PCRICAM-1LDL-RTLR3RIG-1MDA-5NK-κBIRF3IRF7STAT1STAT2IRF9GAPDH
Genes (9): IRF7, GAPDH, ICAM1, IRF9, IRF3, STAT2, STAT1, IFIH1, TLR3
